Paper: PMC7133736
Source: Rummagene, which extracts columns of genes from supplementary tables. Genes are given as human symbols even where the study used another organism, and not in the table's order.

Column: FBA2-2-234.nxml--Name
Caption: of WW domains preferentially bind a distinct proline‐rich sequence (Figure 9A, Tables 1 and **2**)  Sequences of WW domains in WWOX and WW domain‐containing E3 ligasesNEDD4NEDD4LITCHWWOXWWP1WWP2HECK1HECK2SMURF1SMURF2
Genes (8): ITCH NEDD4 NEDD4L SMURF1 SMURF2 WWOX WWP1 WWP2
